Paper: PMC6215656
Gene lists read by software from the paper's tables and supplementary files (Rummagene). Names were converted to human gene symbols, whatever the organism studied; row order is not kept.

Column: 12864_2018_5181_MOESM6_ESM.xlsx-Genes_with_common_QTL_and_eQTL-Gene_info
Caption: also carried out for each gene individually. Summed across all traits and RNA-Seq datasets 99**6**  Table S15. Overlap between eQTL and QTL for each gene. The detailed results of Χ2 tests for comparing QTL and eQTL for each individual gene (p < 0.05). (XLSX 1381 kb)
Genes (2206): NEIL2, ALDH9A1, PSMD5, DNM2, SNX8, HSPA5, GPR107, CAMK2D, AMDHD1, CPPED1, ADAM17, DDX17, DEPTOR, IL4I1, CTSH, PLCG1, TRIM26, MAPDA, VPREB3, ABHD16A, TPM3, FBXL16, SRSF1, TRAF3IP3, CTSZ, TNFRSF1B, HPD, ALG12, COTL1, SLC9A6, SDC2, PITPNB, PC, NAT9, ADAT2, ESF1, GCC1, SYTL2, SLC22A1, EPB41L4B, NEO1, DIXDC1, MYH11, ARMC1, GNPDA2, RNASE4, ERN1, UGGT1, IL1R1, AMPD3, ARG1, TLR10, MEF2A, SYT11, SMARCB1, GJA4, RAB27A, RASA3, FKBP4, TUBA1B, ANKRD45, CPSF3, MAP3K4, VPS41, UNC45A, ACE, TMEM43, MIA2, FAM3B, PANK3, ATP1A2, KIF5B, ESRP2, IDUA, TNS2, ARHGAP30, CLSTN1, EFCAB14, DAPL1, MRPL9, APBB1, TBCE, PRMT7, GAS7, KIFC1, RCAN1, CD38, DNAJA3, PARP8, ASIP, PPP4R3B, TRIM52, CFI, NUMBL, ZSWIM3, ELL3, ANXA11, NANS, TPR, CCT4, SPTLC2, LDB3, NHLRC2, PPP3CA, RPS9, TRERF1, EIF4G1, TARS3, COX19, PRCP, TADA1, CUX2, XPOT, SCN1B, ARL2, BKGD, XRCC3, DDR1, PROZ, SERPINE1, ZBTB38, GMPR, YWHAB, HS1BP3, C2, ZC3H7A, ZAP70, ACADS, NAGK, SEPTIN11, SIRT5, GNAZ, PLIN4, CREG1, NBAS, SLC16A13, SRSF2, ZNF311, PPIE, STXBP3, STAT3, CREBRF, CYBRD1, ATRN, RUNDC3A, DAXX, MUS81, VPS39, APIP, TTC1, CD163, SCFD2, MRPS18C, CRPPA, CREBBP, ANAPC16, BAG1, RPAP2, COL11A2, CEBPZ, CANX, SLC25A47, RORC, NF1, LRRN2, PRIMPOL, SERINC3, CHD7, IL24, DSE, DENND4A, WIPI2, DNAJA4, MEX3C, DAPK2, CTSL, EGLN3, HIPK2, APOB, CPED1, SMAD4, BLMH, LRP11, SEPHS2, MED23, CHERP, ACSM1, IFITM3, BCL2L11, DDT, POLR1A, CCAR2, ORC4, MED27, RHNO1, MMAA, XRCC1, SPP2, SLC39A14, FBXO30, GPR171, EXOC7, RNASEL, PTPN1, WDR77, BRD7, PFKFB2, PRODH2, ARPC1A, F11R, LAMC1, RAB11FIP3, CHIA, FRZB, RGS5, OSER1, IYD, TAF1C, RSL24D1, PIGR, ANKLE2, MRPL44, KCNE3, PHF3, ERICH1, TNFAIP2, TDP2, TCP1, S100A12, SLCO2B1, PODXL, LGALS3BP, KLKB1, UGT3A1, HTT, MBOAT1, MSMO1, NMRAL1, TANC2, ANXA1, MYH14, ACSS3, RMND5B, ANXA5, LIX1L, SETD7, PXDC1, ZNF527, PPIL2, ZNF3, FNIP2, RBM48, GPATCH4, PHLPP2, ATP5F1E, PARP16, FBLN2, MON2, HMGXB3, EPS8L2, HDHD3, CD163L1, TAF9, BBOX1, DOCK6, XAF1, NRP2, CD244, TM7SF2, LIN7C, TTF1, SLC39A6, PCMTD1, TMEM106B, ZMYND8, DDX59, PLCL1, ARHGEF10L, NT5C3B, ZNF691, AK4, GBE1, KLHL5, ANXA6, TSPAN5, AFMID, CCDC62, PAK4, HPX, DST, TUBB, DUSP18, AFG2A, ZMAT2, PHOSPHO2, AP5B1, ATP13A1, NUDCD1, ELP2, GADL1, TBC1D7, KLHL21, SETDB1, CNOT2, GHITM, COPS7B, SERPINA10, CORO1B, DCTD, RNF149, SCUBE2, LMTK2, CILK1, SLC25A25, SFXN1, RAP2A, ACAA2, ESPN, TIMM50, DCSTAMP, GAR1, MYBBP1A, PLBD2, LRP12, MRM3, NGFR, ZNF133, CTC1, CMSS1, FEN1, IGBP1, ARHGEF5, RESF1, CYB5D2, CARS1, NTN5, SLC1A1, SF1, PES1, MYO18A, SERGEF, INHBC, SETX, ITIH2, METAP1, DAB1, GPR108, KTN1, GPX3, RYR1, RPS14, SLC22A16, DNAH17, MED13L, TDRD3, SPOUT1, SELP, RANBP6, ZSWIM8, UBXN2B, PFAS, NAP1L1, ZNF304, TMEM163, DERL2, LGALS8, RFWD3, C1QBP, MAN2C1, PIGF, HPN, STARD13, SLC28A3, GALNT2, LCP1, DBP, UBE2B, LEPR, CCNY, USP5, KLHL25, TBCB, ADH4, NOP53, FAT3, LDLRAP1, ACOT12, TXK, USP38, PIGN, PHACTR1, ELP3, NCOA4, LTB, WWC2, ADHFE1, CHD2, ERLIN2, SF3B5, SPATA20, MRPS23, CSRNP1, UQCC6, AOAH, DCDC2, MAP3K11, CPB2, CASP7, PGAP6, BACE2, DZIP1, CC2D1B, FUOM, EXOC6B, PTAFR, TSPAN12, ALDH7A1, IKBKB, NIN, YPEL1, CHKA, ABCC6, ZNF287, CYP39A1, TMEM50A, SNX25, MYH10, ZSCAN21, BZW1, SPTLC1, SLC25A39, H2BC21, TSPYL1, WDR41, ATF6B, FAT1, ATOX1, UBR4, PAQR8, GSTA4, IDNK, CFH, FLOT2, PIK3C3, CPN2, A2M, AAR2, PRSS23, MGAM, PDCL3, COQ8B, MYEF2, LY6G6C, GARIN1A, MIGA2, ZNF215, RNF185, ADGRE1, CMTM7, FKBP15, EP300, PCID2, FBRSL1, LSM14A, TAF15, GPLD1, FADS6, DIRAS2, HELB, UNC93B1, ZNF592, TMEM129, TPM1, TPST2, C4BPA, ABLIM1, FBH1, PIDD1, CELF1, MBNL1, EHMT2, ZDHHC12, PHF12, MRPS11, OMA1, PRPF8, SLC39A8, PI4KA, REXO4, SLC24A3, ARHGEF1, PLAA, HMCN1, KANK1, HELZ, LEMD3, TICAM1, MRPL22, LYRM9, PPP1R15B, MRPL12, SETD1A, STRIP2, ASPA, HMGCS2, RRM1, SLC2A10, DEK, WRN, NECAB3, UROS, UCP3, SPRYD3, KIAA1671, HSDL2, EIF3D, SLC16A7, UBASH3B, PIEZO1, MYBPC1, CLMN, F2R, EXOSC10, GRIN2C, VCAM1, GHR, ELAC2, ESD, PCBD1, ANXA4, KLHL2, TGFBR2, LYPD3, BMP2K, CMC1, GFM2, ATAT1, PPFIA1, PDSS2, PHYHD1, MAD2L1BP, CNOT11, SNRNP70, MYLK2, SRSF3, IFT54, SSBP1, B3GNT2, ZNF354A, HIP1R, CKS1B, UBQLN1, TAPBP, NAXE, NFKBIZ, TSLIG2, KCNMB4, SLC2A2, CARD6, AGPAT5, SNRPD3, NRAS, VEZF1, EMC6, C8B, SCARB2, PRAP1, PRPF38A, TREM1, SH3TC1, PSMD9, C2CD5, KCTD10, SUPT5H, AMDHD2, FLAD1, VPS26C, MRS2, ARHGAP21, ADRA1A, TTC3, PSMA2, DOLK, ATP5MC2, EIF2AK4, DDX24, IFT38, LARGE1, NAP1L4, PPP1R10, AGFG1, DONSON, IAH1, TMEM267, KLHDC3, DNTTIP2, RPUSD4, USH1C, TRAP1, MEA1, TULP3, STAMBP, LY6E, NEU1, SNAP29, SLC12A2, AEBP2, DYNLL2, BLCAP, LIPA, AHNAK, REEP5, PITRM1, FUS, PPM1H, MDM2, EIF5A2, RBBP6, KATNIP, IGHMBP2, MCOLN1, ITK, XDH, KHDC4, SDHB, ICAM1, TMEM145, GSTP1, EIF4G2, RB1CC1, ACTR1B, ZZEF1, TMEM176A, PPM1K, MTMR4, C4BPB, DHX9, FTSJ3, CLEC4A, DPY19L1, EML1, MAL2, PIK3C2G, IGSF8, UPB1, ZNF567, SUMF2, TMEM50B, VAMP2, VCL, WDR81, KCNK5, TMEM168, TRIM11, ULK2, TRIM65, GRK2, SPC24, METTL18, LYAR, CAMTA2, RAB2A, CRYL1, TOX, QKI, OSBPL5, ORAI3, DAAM1, MLLT1, RMDN2, BAG3, IFT20, MBP, TMEM138, KIF1C, MEPCE, CDA, PRXL2A, TTF2, ZBTB22, CIZ1, TSEN15, TAP2, COL4A2, CCNDBP1, IDH1, MRPL32, ATG7, DDOST, EML3, RAB20, SNW1, GPR65, NECAB2, CRLS1, TBC1D9, IMP4, FAM184B, CENPC, COL12A1, CHMP5, MARCHF7, C2CD3, UBTD2, RNF10, RAB22A, SSH3, XPC, PLXNC1, POLR1D, TOMM22, HP, ARFGEF1, PTGDR2, RELN, ATOSA, FADS2, MAST4, SORBS3, FZD2, TTYH2, RAVER2, CTNNAL1, SGCD, TREM2, GTF2E2, MDC1, CYP27A1, HDLBP, MAN1B1, LYVE1, LMBRD1, CHRNE, ABL1, PSMC3IP, ACTA1, TSNAX, NGEF, CLEC4F, FAM234A, TFCP2, TFDP1, APCS, WARS1, ZUP1, ERG, MOB1B, CRBN, WDR73, NDUFV1, OSMR, MVD, RAD21L1, PRKD2, ZDHHC2, F12, DDIT4L, KANSL1, RNASEK, DNER, RASD2, SLC75A1, TRNT1, ISCU, FAM89A, MMADHC, BAG2, CYP7A1, GSDMB, UGT1A1, HIVEP2, NGLY1, SORT1, PEX1, SIX5, PKD1L3, CLIP1, FBXO24, PICALM, GOLGA3, IFI27, PEX2, LMO7, EXPH5, DYRK2, TUBGCP5, GABBR1, DNAJC14, CCDC152, SLC25A13, MTMR9, SLC35F5, PRDX6, SEC13, TRPV6, RAB3IP, LRP4, CCHCR1, GASK1B, ENPP4, DDAH2, HSF2BP, SVIL, SLC39A11, TRDN, SCN4A, SLC29A2, DRG1, TONSL, USPL1, CYP51A1, AP2A1, STRAP, HSDL1, ZNFX1, IVNS1ABP, ILF3, PLEKHA3, SLC17A3, CD58, CLK4, ODR4, ADGRF5, DHX40, ATP13A2, COMMD8, PSMD6, SLMAP, TAF6L, GLYAT, RNASET2, KRT8, NDRG3, NFRKB, PTPRR, LAMP2, MACROD1, SEC22B, WDFY4, CLDN4, AFDN, HDDC2, PSME4, IPO11, SERPING1, PCED1B, TXNDC5, LRATD1, SIDT2, ZP2, MTA2, ZFTRAF1, PPARGC1B, IGFBP6, TMT1A, SLC43A3, ALKBH7, KLC4, RNF157, MLIP, VPS36, ARPIN, TRIM45, ATP4B, MOSPD3, NTAQ1, HNRNPUL2, GNG2, APTX, CDCA7L, MYLK4, SON, ENDOD1, EPHX4, SKIC3, AGPAT4, AKAP9, ERCC6, PLAC8, STAC3, RAD9A, MAP7D1, EZR, RGSL1, PAQR3, NADK2, POFUT4, SH3GLB2, WASHC5, TRMT44, LRRN4CL, HGS, CD82, IFT57, FAM107B, LRP2BP, TYW1, DHCR7, GPRIN3, TMBIM6, MYOM3, LSM10, RHOU, TUBGCP4, FHIP1A, MYBPH, PRKAA1, MFGE8, TM2D2, GART, TXNRD1, SPRTN, ELOVL5, UBA3, SFXN5, NUBPL, ACOX3, ENTPD1, SNAP23, CD14, DGKH, NDUFA10, DNM1, WDR75, AADAT, AP4M1, NUDT3, POMK, CARMIL1, ABCA5, ACSF2, CREM, PPID, WWP1, YTHDF3, VPS25, SNN, CGGBP1, CCM2, SLC35E3, TMEM150B, TP53RK, ARFIP1, URB2, CASS4, TRMT10B, IL1R2, RILPL2, MICU1, NIPBL, SLC2A4RG, XPNPEP1, UEVLD, C22orf39, SDCBP, INF2, LRATD2, COL18A1, GTF2H3, ZNF174, KMT2B, MGLL, PTPRZ1, ADAMTSL4, PTPRN2, NSA2, ENTPD8, RRAS2, JUN, UNK, DDRGK1, SETD6, GNPTG, CHD4, FGD2, ATP5MK, LSM2, RCAN3, SLC9A8, ACAD11, PARP11, CTSA, TERF2IP, ARL3, CEND1, DET1, CRB1, PHYKPL, STRADB, SLC11A2, ATP11A, IER2, SNX7, CYP2C19, MBOAT7, C6orf136, PAQR4, SLC17A4, AK3, TGM2, MARCKS, PPP1R18, USP4, MTUS1, IDO2, FLRT2, KIAA2013, ZNF511, CFB, CAMK2G, GAS2L1, S1PR3, SNRPF, PRKDC, USP19, SYCP3, TMEM63B, MYL12B, PKIB, TDO2, PSAP, MYOM1, FLCN, SCARB1, C2orf72, KIAA0232, GRIP1, HSD17B4, CD74, COG7, AOX1, TMEM126B, ATP6V0D2, EVL, SCARF1, ARID1B, CLCN7, TF, ADAM19, IL10RB, SIGLEC1, UPP1, TIGD2, VPS13C, GRTP1, MANBAL, THAP8, ZFYVE26, APMAP, TUBGCP2, SPTY2D1, CC2D1A, CLBA1, CD226, ITGB5, SLC4A7, EVC2, RSAD1, SARDH, SLC35A4, BUD31, CCS, AEBP1, APLP2, MRPL46, COA5, TNC, MLXIPL, ARHGEF2, SYBU, PVALB, SLC29A4, RAB4A, INPP1, UTP6, VAV1, ZBTB16, POLG, BCL9L, APC, MFSD6, OCLN, AP5Z1, ANLN, ESYT1, SCPEP1, PLAAT3, KLF6, ACIN1, AFM, SYN3, TIFA, ERMP1, PECAM1, FYRD1, ADAMTSL2, ZFYVE21, MTCH1, FLT1, WHAMM, CHN2, FBXO40, DNAJC28, LSM3, RNF7, EIF2AK2, MTDH, GYS2, TEX261, PGBD5, SPRY1, ABCF1, ATP6V0C, OSGIN1, KLHL20, TASOR2, MTPN, CAST, CBX6, G0S2, EPHA1, MACO1, ITSN1, PRP4K, SIN3A, PGS1, C18orf21, MED28, CKAP2L, DHRS12, CAPN1, IRS1, WIF1, GSTT1, BCL2A1, MAP4K2, PPIL4, ZNRF1, TPCN2, ACOX2, ATAD2, MAK16, ARRDC3, PPP2R1A, HOOK3, RCE1, ENPP5, INSIG1, ANO6, COP1, MYO5B, LIFR, TG, GSTA1, CLN5, CCNI, ARHGEF11, TRIM25, NUDT8, C1R, LRP2, CGN, TIMM23, MYO6, HIPK1, ADRB1, EWSR1, ACAT2, PSMB8, PKLR, RBM26, DPYD, ABCA3, DOCK4, ANKRD23, TRIT1, SUSD6, RNF135, ADCY7, TBCC, CHST13, WDR24, GORAB, TMEM135, ABR, GPATCH11, TNIP1, RTP3, SH3GL1, PLCD1, MYH9, EIF2B1, TSPAN15, PPP2R5D, NLRC3, FRMD6, PPHLN1, IFNLR1, PSD3, ASCC1, PECR, WDR45B, TCN2, NCOR2, CEP290, MS4A8, FBP2, LEPROTL1, FOXK2, CDKN2D, CILP, LTF, BRF2, SELENOW, SQSTM1, NDUFAF2, NSMF, DHX38, ZNF473, ACSM2A, MVB12A, PRKAG3, DOLPP1, ARPC1B, AP1B1, GP6, PTGR2, TAX1BP3, NEDD9, MAN2A2, RAB1B, SLC25A11, PRELID3B, SURF1, CREBZF, CACNA1S, NUP85, ITGAM, ABHD14B, APLNR, RAPGEF2, DPEP3, MRPL1, PLPP7, FSAF1, SIAE, SLC25A28, CD86, AMFR, RALA, ABCC1, KCNMA1, RAC2, TENT5A, INVS, NECAP1, EMILIN2, TLN2, WNT2, CD69, NSUN6, BORA, ALG5, FKBP14, AGAP1, WDR3, VAV2, SRSF7, UFD1, KIF15, NAA60, ATP5IF1, ZPR1, TARBP1, KDM2A, PGM5, DNAJC19, TNFRSF1A, VWA8, MIPOL1, NOTCH1, LZTR1, IARS2, SEMA4D, PGM1, VPS37D, MT1E, GNE, IARS1, CFAP97, NAA20, FRMD4B, NOSTRIN, BIN3, U2AF1L4, TNRC18, PLTP, ASB8, DDX39B, MAP2K5, SLC27A1, NIPAL2, FDXR, TTLL5, BPTF, NELFCD, CTU2, TOMM34, DYSF, NAALAD2, ELP1, CYB5R2, PPIF, NRDE2, TTI1, DHX16, GIGYF1, ATP6V1C1, PDLIM5, DRC10, CASKIN2, MINPP1, STAMBPL1, HSD17B6, NINJ1, SLC16A4, PBXIP1, XRN2, HARS2, TMTC4, PCIF1, RAB8B, LDLR, MRPS9, ZDHHC4, PDZK1, DCAF4, HSPA1A, FMNL1, TLR6, SERINC4, IL1B, ABTB1, BSDC1, MTHFD1, STAB2, HDAC11, TLE5, ZBTB32, LRRFIP1, KARS1, LHPP, SLC16A6, ALB, TRIM55, DNAJA1, SLC31A2, MNMIP1, KIF14, MCC, MPRIP, LIG3, KCNC4, SLC26A1, SLC25A45, NCBP3, BUB3, PPP1R14C, ING4, PLSCR2, MIDEAS, PGLS, AP3M2, ETFRF1, BAAT, AP2S1, PYROXD2, TFR2, CHPF2, OXLD1, RALGAPB, CEP83, MAPKAP1, HRC, NUP210, IL1RAP, SCIN, ZNF829, C6, CEP162, ARL4C, GLIPR2, MTTP, C3, USP47, MRPL49, BPI, ZNF217, AGER, SMARCAD1, LPIN2, PAPSS1, SOD2, PNPLA2, ZHX1, LAMB3, RHOBTB3, SLC5A9, KALRN, CNNM3, RNF207, SNRNP40, LCORL, GPSM2, POLR1H, IFT140, MRPS5, THOP1, TYK2, USP25, TBC1D9B, CLIC1, RASSF6, ABCG2, CD22, MIIP, CTDSP2, IGF2R, SAAL1, ETS2, PXMP2, TOM1L1, ASPH, FFAR3, TTN, CD101, TTC12, ONECUT2, ATP2A3, PTPRJ, C8A, PSMA5, NYNRIN, COQ6, CCDC47, HEATR1, TBC1D22A, TTC9C, LRP5, DERA, MLXIP, LY75, ANAPC4, TELO2, C5AR2, ERGIC3, ACYP2, ORMDL3, KLHL27, ITFG1, SLC27A6, QPRT, H3-3A, ELMOD2, CBY1, TNS3, EPC1, CALHM6, IL6R, PMVK, PINK1, SYF2, VPS33B, TOLLIP, LYST, KCNH3, GCSAM, PTGES2, RPL26L1, CYP7B1, LOXL3, MAGI3, PARG, PTPRK, NXF1, CYP8B1, RRS1, SMIM13, CRELD2, SH2D3C, CNTN1, IL5RA, CD1E, STARD4, PM20D1, POLR3B, PPP2R3C, CX3CR1, VARS1, UFSP2, UQCC1, DUSP12, FDX2, CYP4V2, TTC38, PLXDC2, PLA2G6, CD44, CCDC88C, TARDBP, ST6GALNAC2, LRP10, RGS2, MOCS3, CLIC5, ACP6, PILRA, ZNF639, MBIP, TNFRSF25, SLC43A2, RXRG, TMEM14C, ZCCHC14, CPM, OLFML3, E2F1, CDH23, VAT1L, UBOX5, SBF2, SPARCL1, KDR, JAKMIP1, ABCA2, BOLA1, SPIN1, EXT1, TIMD4, SURF6, ENPP1, ATP6V1B2, ASB13, TMEM45B, ITPRIPL2, IDH2, F8, PITPNM1, GRB2, QTRT1, EEA1, BDP1, DNAJC15, LANCL1, ZNF518A, MRPL51, BOD1, SHROOM1, CAVIN4, MAP2K6, SAMD14, XRCC5, FBXO9, PIK3R5, SMAP2, RIT1, SLC25A29, TTPAL, NSMAF, POLM, SLC2A9, PHYH, FAABTP, RPF1, FARS2, UCK2, F7, TUT4, CKAP4, KIAA0753, TOB1, WDR48, KLHL36, FAM178B, MROH2B, MRPS10, DDX20, METTL6, SYPL2, TRRAP, ANKFY1, CTSF, SCD5, SAP25, PDCD6IP, DAG1, RTN4, SULT2A1, VCAN, RNF19A, GFM1, FECH, MRAS, NR1D2, PREPL, NIPAL1, ITPRID2, MGAT1, TMEM216, MAT1A, ARHGAP29, COL4A1, AGFG2, MS4A7, AKAP1, SLA2, SFRP2, NRM, ZC3H14, FUT7, PDHX, RPLP2, SLC25A24, ETHE1, KMT2C, TBC1D13, NLRP12, PLEKHM1, RPS6KB2, PPP1R1B, DGKQ, NUP155, FBXO42, UBA5, COQ7, PTBP3, ABCG1, PEX6, CDKN1B, MIX23, GNA11, EPB41L3, VRK3, TXNDC11, POLR2D, GPANK1, SLC6A1, LTA, PTK2B, LEPROT, GNPTAB, GBP5, SHLD2, NHERF1, PLEKHA5, LPAR5, GJA5, YEATS4, TRPM7, KCTD3, CHST15, HNF4G, FASTK, ZNF550, UBL3, GUSB, BZW2, PHF1, APPL2, MTMR3, DPP4, TRIM41, AGMO, PPP1R16B, MCF2L, FKBP9, GATB, NLRP1, EIF4ENIF1, LIMK1, MIER1, TBCD, FBXL20, TRIM32, FDPS, FAU, TNNT3, SHC1, C14orf180, TMEM220, SMOC1, SPAG9, HAUS5, RFXANK, THAP3, ANKRD39, TIGAR, MDN1, TXNIP, LUC7L3, LAT2, STMN1, PATZ1, RPA3, SOX6, APAF1, LRCH4, CA3, ATP5PB, MEGF11, LRRTM3, STRN4, STRA8, KAT2A, ARHGAP35, IGFBP4, FDFT1, LYZ, CD93, CD53, DENND1A, CHRD, MAP4, TUBGCP3, KIF13A, ZMPSTE24, COMMD1, OCIAD2, CD96, ALDH2, OXSR1, MATN2, DDX47, DNM1L, RANBP3, ABHD15, TNFRSF21, VARS2, PRDM4, DIP2A, KCNN4, EVC, ZNF341, MVK, BLOC1S6, PNLDC1, COQ4, MBNL2, MX2, LTV1, NIPAL4, NUP160, ANKS4B, RDM1, CTNND1, PYGO2, RPAIN, PLPBP, HAPLN3, CSKMT, VIRMA, NUP133, HNF4A, KIAA1217, EDNRB, NAIF1, RASSF4, PAH, MYO1B, SPHK2, MIS18BP1, GNAI1, NES, NPEPL1, COG3, GLOD4, FBXO7, TMEM131, TPM2, LTA4H, TERF1, SPARC, TLNRD1, ZNF24, RIPOR2, CTNS, POLG2, ABCC9, FRMD3, DHX33, MYCBP2, PRRG4, ALG2, ENG, SPPL2B, ERAP1, SCYL1, CNNM4, SLIRP, GBA2, LAMP1, EXOC8, MIS12, HAL, ADRB2, SFT2D2, LURAP1L, TMED10, TLN1, HAUS2, AGA, AUTS2, MYOD1, ITGA3, UBE2G1, SLC5A1, GTSE1, XIRP1, TIMELESS, SHPRH, NDUFS3, COPS6, ABHD2, CEP55, AZI2, EIF2A, SNRNP200, GP1BA, MIER2, ACOT8, HCLS1, ESAM, CYCS, SERPINF2, RAP1B, GC, PDAP1, DDO, TRAPPC9, NIPSNAP2, EIF5B, DUSP8, KCTD5, AKR7A2, CYP3A5, PIPOX, ITGA7, DOCK2, ASCC3, ZYX, TMEM248, HSPA14, CHCHD10, APH1A, GOLPH3, TTC13, IFFO1, NCK2, PHKB, KMT5B, F13B, FGD6, OLA1, DHX35, AHCYL2, FCAR, CDC27, RPN2, PDE4DIP, DHX57, MINK1, ENTPD7, CITED4, ZMYND11, STRADA, MAPK14, MYOF, INTS5, USP40, NCF2, PLCG2, BUD23, RUNDC3B, ACSL5, SLC39A3, C1D, FRMD8, CARD19, ARHGAP12, PTPN14, PTPRG, NMRK1, LAP3, TBATA, SOX13, PDGFRB, PPP1R35, CYP20A1, PDE7A, FBXL4, TCP11L2, CLEC14A, HNRNPH3, KDM8, ACOT11, EFR3A, PDLIM2, CD300LG, UBAC2, TSC22D4, TBCK, ICAM2, GLG1, IGLL1, ARHGAP24, FLOT1, EPB41L2, FRYL, FABP1, MED22, GHDC, ZFYVE16, TTC27, ANGEL1, RAB6B, NCALD, NF2, PDCD7, SLC13A3, SIRPB1, METTL22, PLPP4, CYP4F2, FANCM, POGK, MRPL18, PPP1R11, ERAP2, CPAMD8, MBD4, CDK5RAP3, ASB2, SUPT20H, NXN, ACSL1, EBAG9, TTC14, ICAM3, ETNPPL, TMTC2, C16orf89, SFT2D1, FNBP1, FAM234B, ERGIC1, EXOC2, TMEM167B, ALDH1L1, BICD2, BCAS1, FNBP4, INPP4A, NEDD4L, MRPS7, CROT, SYN2, SLC37A1, SLCO3A1, PEA15, CINP, CIST1, P2RY12, EXTL2, UBD, KLHDC8A, XIRP2, THUMPD2, SLC25A22, RSPH3, NDUFA8, WHR1, ZNF354B, RSPH14, LTBP4, DCTN6, MRPL33, ALPK2, TMEM134, PHTF1, CISH, RAB3A, NRAP, COQ2, THRAP3, TBL2, OASL, RASGRP2, TAT, OS9, ITPRIP, TPCN1, SARAF, STX7, MRPS18B, SBDS, SLC25A51, PLIN3, DND1, SPRYD4, SCAMP3, CXADR, AATF, SLC39A1, ZACN, NCAPD2, ECHS1, TMEM97, MACF1, ZNF410, GORASP1, ZNF106, TCF19, P2RX4, FBXO38, BAG6, GGA3, HEBP1, PTPN21, ALPK3, AIG1, ATP6V0A2, RBM4, MTHFS, TREML2, RAVER1, SORD, FBXL3, SLC66A1, CDK13, FBXO10, ATG4B, TSPYL5, MRPL48, HERC5, GSDMA, ABCA10, CUEDC1, FAM3C, SMG9, GAPDHS, IQGAP1, APBB2, ZC3HAV1, STAP1, RNF166, URB1, POLE3, ALDH5A1, PCNA, ITPKC, FANCI, SNRPA1, F11, AFAP1L2, STAT5B, ABTB3, MTRF1, RRP8, CCDC57, RAB11FIP4, TNRC6C, POLR3GL, NIPAL3, RDH13, CD5, RPH3AL, PRDM2, CFHR5, COIL, INPP5K, CRTC2, DCLRE1A, MYOM2, DENND4B, UBL5, PPP6R3, CHST1, RAB11FIP1, REV1, RBM19, TLE2, STX18, ATP9A, NPR2, SLC13A5, CREB3, CIPC, L3HYPDH, DDX27, GSR, TMEM171, TOM1, DNMT3B, MASP2, CDC42SE2, RPS18, SART1, SYMPK, RHBDD3, OCIAD1, VPS53, NSUN2, LMF1, R3HDM2, ABCF2, CCL28, AHR, DDIAS, CSPP1, SLC44A2, LIMS2, CCDC88B, STK11IP, APOC3, ERMARD, ASS1, PARP9, F10, CHPT1, JPH1, MCTP2, HERC6, WDR74, POLR2I, ENTPD6, SKIC2, IQCB1, TIMCC, BCL7B, CARNS1, GATD1, UQCRC2, NUGGC, FAS, PLAAT1, FHL2, PNPLA7, ARSB, MPDZ, INTS11, SIRPA, RAET1G, ANGPTL2, LIMD1, BCL2L1, TEK, PEX3, METAP1D, ENSA, TBC1D10C, LACTB, DEXI, WDR62, BCL6, DTNB, CDK6, SELENON, ATXN7, PCSK6, NAF1, FAM229B, RHOB, RABL2B, ARSG, ZNF277, RGP1, MED25, MFSD1, GLP2R, ARV1, VAPB, OSBPL11, WARS2, EOGT, ABCA1, SMC5, PPARA, KCNK1, SPTBN2, BSCL2, TUBB4A, CHP2, GARNL3, PFKP, GLUL, NCOR1, SIK3, UFL1, ADAM8, STX1A, PNKD, DDX54, ORC6, NEK4, FOLH1, ANK1
